Source: Rummagene, which extracts columns of genes from supplementary tables. Genes are given as human symbols even where the study used another organism, and not in the table's order.

Genes (224): SLCO1A2 ADNP VEGFA AKT1 CYCS EPO CDH20 CFH TGFBR2 NFKB1 CD226 IL1R1 TNF BAD TGFB1 ACE2 BCHE CCL2 MTHFD1L SLC6A2 SERPINB2 NPHS2 SPP1 SLC22A12 BMP2 CASP3 SUMO4 PPARGC1A HSPB1 CYP2C19 ADRB1 SOX2 NPPA SDC2 INS MMP9 FASLG TGFBR1 ALB PSRC1 MCF2L2 GNB3 ZNF407 BDKRB1 NPPB GHR SLC15A2 IL6 HIF1A AGTR1 ABCC2 CYP2E1 SLC2A4 CASP8 SLCO1B1 CDH13 SREBF1 BCL2L1 IFNG DDIT3 SMAD3 VDR IL10 UGT1A3 HNF1A ACTN4 CEBPA HMCN1 CCN2 ANKS1B NPHS1 SEZ6L IRS1 TIMP2 INSR CES1 NFKBIB NQO1 SOD2 SLC22A8 CARS1 AHSG FAS CYP2R1 UGT1A10 MAPK14 UMOD MPO CASP9 CNDP1 BACE1 GREM1 ADRA2C MIA3 MYC CXCL8 NFKBIA ABCB11 JUN SLC15A1 PHLPP1 MBP RELA SLCO1B3 GSTM1 VCAM1 CYBB HLA-DQB1 NCF1 JAK1 NFE2L2 GPT HMOX1 COL1A1 CYP2C9 MAPK8 CD36 BCL2 FN1 CASP12 DCC CYBA MTOR MTHFR GSR SLC2A9 PPARA TRPC1 PARP1 SCAF4 APOE ZNF236 CYP3A5 CCR2 CYP2C8 LIPC DDOST HP CAT UTS2R NEUROD1 NPY ENTPD1 APOC1 UGT1A1 IGFBP1 HLA-DRB1 SLC22A7 APP ADIPOQ MAP3K5 NOS2 BMP7 PPARG MMP2 EDN1 PIGN FOS UGT2B17 ROCK1 ABCA1 PTGR3 FMN2 XYLT2 LPL ACTA2 PTGS1 APOA5 EDNRA MAPK1 TP53 UGT2B7 SLC22A6 GSTT1 G6PD NOX4 SOD1 MMP1 LTA MBD2 CNDP2 AGER APOC3 ICAM1 TIMP1 PRKCA AGT BMP4 SERPINE1 CYP11B2 BAX ITGB3 IGF1 COL3A1 JAK2 ADRB2 TJP1 GPX1 CCR1 MAPK9 SLC2A1 LRRC7 DRD1 PRKCSH KIRREL1 LGALS3 REN MYH7 NOS3 CYP1A2 ABCB1 GSK3B SIRT1 CYP2D6 LTA4H PDGFB CTBP1 CYP27B1 XYLT1 NR3C2 VPS4B CCR5 MAPK3 ALPK2
Column: Table_1.doc-0-Gene_name
Caption: against DKD based on the existing databases (Wang T. et al., 2018) (Supplementary File **S1**)  Click here for additional data file

Genes (60): LGALS8 SLC5A10 ABO RARG LGALS9 SLC6A2 LGALS3 MBNL1 CYP19A1 HIF1A MBNL3 PPARD PTGS1 ESR1 DCT NR3C1 SDHC AKT1 SELE SLC28A3 SLC5A3 SDHD MMP9 UQCRC2 MMP1 UQCRQ SDHB PYGB SDHA SLC5A9 BCL2 PRKCA GLTP BAX MT-CYB SLC5A1 MBNL2 PYGM ABAT ADORA1 FKBP1A SLC5A2 MMP2 IL10 UQCRC1 TYR LGALS1 GLT6D1 SLC5A4 ETFDH UQCRH CASP3 UQCRFS1 CYC1 MBL2 AMY2B UQCR10 BCHE SLC5A11 TYRP1
Column: Table_1.doc-1-Gene_name
Caption: against DKD based on the existing databases (Wang T. et al., 2018) (Supplementary File **S1**)  Click here for additional data file

Paper: PMC6289038
